Source: Rummagene, which extracts columns of genes from supplementary tables. Genes are given as human symbols even where the study used another organism, and not in the table's order.

Genes (61): ALG3, ANK1, ANKIB1, ATP2A2, BCKDHA, BNIP3L, BZW1, CAV1, CFL1, CFL2, CLN6, CTNNA1, DSTN, EHD2, EIF2B5, EIF2S2, EIF4G3, FTMT, H1-2, H1-4, HACD3, HDGF, HMGA1, HSPD1, MARCKS, MRPS16, MYH10, MYH9, NBAS, OSBP, OSTF1, PA2G4, PDAP1, PGRMC1, PKP2, PRKAR2A, PSIP1, PSMA3, PTDSS1, PTGES3, PURB, PUS1, RAB28, RMDN3, RPLP0, RPLP2, SCAMP2, SNTB2, SORBS3, SQOR, STT3B, TMEM45A, TMX1, TOMM20, TOMM22, U2AF2, VANGL2, VDAC1, VDAC2, VDAC3, XRN2
Column: aging-11-102199-s003.doc-0-Gene_name
Caption: the control and OC samples with iTRAQ-TiO2 enrichment-LC-MS/MS between OC mitochondria relative to controls (**Supplementary Table 3**)

Paper: PMC6738437
